Paper: PMC12524996
Source: Rummagene, which extracts columns of genes from supplementary tables. Genes are given as human symbols even where the study used another organism, and not in the table's order.

Column: ijms-26-09804.nxml-Table_2-Name
Genes (44): TAGLN2, LYN, FOXM1, PLOD1, RFLNB, IGFBP7, S1PR3, LFNG, CD44, HLA-E, AGT, DAAM2, SMOC2, SERPINE1, ALDH7A1, TNC, SCD, TAGLN, GJA1, GFAP, LOXL2, NEFM, ANXA2, CYP1B1, COL4A1, IGFBP3, LGALS3, OSMR, SKA1, B2M, COL1A1, DHCR24, COL5A1, TUBA1A, IL4, CCDC86, SDC4, HAT1, RAB32, HLA-B, HLA-DRA, S100A11, IFITM2, LDB1

Column: ijms-26-09804.nxml-Table_3-Unnamed_0
Genes (43): GFAP, LGALS3, FOXM1, SMOC2, TUBA1A, MFGE8, FOXP4, NBL1, SDC4, TAGLN2, PLXND1, LYN, COL1A1, LFNG, FIGNL2, SCD, TNC, NEDD4L, DACT2, OSMR, IGFBP3, IGFBP7, CD44, DAAM2, SKA1, LIN28A, ARHGAP11A, ZIC2, SERPINE1, PLOD1, COL5A1, CYP1B1, AGT, S1PR3, MDK, COL4A1, S100A11, LDB1, IMMT, GJA1, LOXL2, ANXA2, HMGB2
